Source: Rummagene, which extracts columns of genes from supplementary tables. Genes are given as human symbols even where the study used another organism, and not in the table's order.

Genes (14): EIF3F, PPM1A, RHBDF2, RNF185, RNF26, RNF5, RPS6KB1, TBK1, TRIM29, TRIM32, TRIM56, USP13, USP18, USP20
Column: MIM-63-51.nxml--Enzyme

Paper: PMC7168513
